Gene lists read by software from the paper's tables and supplementary files (Rummagene). Names were converted to human gene symbols, whatever the organism studied; row order is not kept.

Genes (68): VIRMA, HNRNPC, IGF2BP2, YTHDC1, NSUN6, RPUSD2, HNRNPA2B1, PRRC2A, ADAR, METTL14, ZC3H13, BUD23, ZCCHC4, IGF2BP3, TRMT10A, PUS10, TRMT10C, IGF2BP1, YTHDF1, ALYREF, NSUN3, TRMT61A, PUS3, NCBP1, ADAT3, NCBP2, CBLL1, SAMTOR, PUS7L, ALKBH3, YTHDC2, NSUN2, PUS1, RPUSD1, DKC1, RPUSD3, ELAVL1, TRMT61B, NSUN7, YTHDF2, NSUN4, YBX1, WTAP, DCP2, RBM15, NSUN5, METTL16, TRDMT1, ALKBH5, ADARB1, RRP8, EIF3A, METTL1, FTO, TRUB1, PUS7, RPUSD4, RNMT, METTL5, METTL3, TRMT6, RBM15B, NOP2, YTHDF3, LRPPRC, ADAT2, FMR1, ALKBH1
Column: mmc2.xlsx-Supplementary_Table_2-Unnamed_2
Caption: Supplementary data 2

Genes (69): PUS7L, NSUN4, RPUSD4, WTAP, VIRMA, TRMT6, TRDMT1, FMR1, IGF2BP2, METTL3, BUD23, YTHDF2, IGF2BP3, ALKBH5, PRRC2A, EIF3A, NSUN6, NCAPG2, RPUSD3, NSUN3, YBX1, TRMT10C, METTL16, YTHDC2, RBM15B, RNMT, NCBP2, DCP2, PUS3, ALKBH1, METTL5, TRMT61B, NCBP1, RRP8, TRMT61A, ALYREF, ADAR, METTL1, YTHDF3, YTHDC1, ELAVL1, PUS1, NOP2, ADAT2, DKC1, PUS10, ADAT3, METTL14, CPSF4, PUS7, YTHDF1, ADARB1, RBM15, CBLL1, ALKBH3, RPUSD1, SAMTOR, NSUN7, HNRNPC, ZCCHC4, TRUB1, HNRNPA2B1, NSUN5, IGF2BP1, RPUSD2, LRPPRC, ZC3H13, FTO, NSUN2
Column: mmc4.xlsx-Supplementary_Table_4-Unnamed_2; mmc1.xlsx-Supplementary_Table_1-Unnamed_2
Caption: Supplementary data 4

Paper: PMC9678767
